Paper: PMC9633285
Source: Rummagene, which extracts columns of genes from supplementary tables. Genes are given as human symbols even where the study used another organism, and not in the table's order.

Column: CAS-113-3722-s001.docx-1-Gene
Caption: All the antibody information is listed in Table **S1**  supinfo  Click here for additional data file
Genes (12): ASNS, CAD, CPS1, CTPS1, CTPS2, GFPT1, GFPT2, GMPS, HMGA1, PFAS, PPAT, SREBF1
